Paper: PMC4256504
Gene lists read by software from the paper's tables and supplementary files (Rummagene). Names were converted to human gene symbols, whatever the organism studied; row order is not kept.

Column: zjw3544.nxml--Kinase
Caption: Protein Kinase C isoforms were detected in CTLs, PKCα β, δ, PKCη, and PKCθ (**Table I**)  AGC family and AMPK related kinases in CTLs. List of AGC and AMPK-related kinase family members identified in the CTL phosphoproteomePDK1PKCPKNAktS6KRSKSGKPKAMSKAMPKSNRKSIKMARK
Genes (8): PDK1, PRRT2, SIK1, SNRK, MARK1, SGK1, RPS6KB1, PKN1
